Paper: PMC6680122
Source: Rummagene, which extracts columns of genes from supplementary tables. Genes are given as human symbols even where the study used another organism, and not in the table's order.

Column: ZoolRes-40-4-305.nxml--Unnamed_1
Caption: the small intestine, with some significant correlations found in the liver, kidney, and testis (**Table 2**)  Pearson’s correlation coefficients between H2O2 and MDA levels, SOD, CAT, T-AOC activity, and corticosterone and testosterone in Brandt’s volesH2O2MDASODCATT-AOCCORTT
Genes (5): FUT1 CORT CAT TBXT SOD1
